Paper: PMC11606340
Gene lists read by software from the paper's tables and supplementary files (Rummagene). Names were converted to human gene symbols, whatever the organism studied; row order is not kept.

Column: ijn-19-12615.nxml-Table_1-Gene_Symbol
Genes (5): GAPDH IBSP RUNX2 TNFRSF11A TNFRSF11B
